Gene lists read by software from the paper's tables and supplementary files (Rummagene). Names were converted to human gene symbols, whatever the organism studied; row order is not kept.

Genes (9): ACTN2, DES, NEB, SPTA1, SPTB, TCAP, TNNC1, TNNI3, TTN
Column: Supplementary_Data2.xlsx-Sheet1-Table_SII_STRING_network_confidence_scores_for_the_interactions_in_the_network_of_TTN_and_SPTA1
Caption: (CALM2) and troponin C1 (TNNC1; Fig. 4). The STRING confidence scores of each interaction (**Table SII**)  Supporting Data

Genes (10): ACTN2, ANK1, CALM2, DES, MYL2, SPTA1, TCAP, TNNC1, TNNI3, TTN
Column: Supplementary_Data2.xlsx-Sheet1-Unnamed_1
Caption: (CALM2) and troponin C1 (TNNC1; Fig. 4). The STRING confidence scores of each interaction (**Table SII**)  Supporting Data

Genes (67): ASXL3, ATP13A5, BAZ1B, CDH23, CHD7, CNGA2, CNTN4, CNTNAP5, COL6A5, CSMD1, CSMD2, CTNNB1, DEPDC5, DNAH11, DNAH17, DNAH9, DOCK10, EGFR, ELAPOR2, ENPEP, EPG5, FLNC, GALNT17, GLI2, GPR35, HIP1, KCNH2, KCNH5, KDM8, KIAA1549L, LYST, MALRD1, MS4A14, MYF5, NALCN, NLGN3, NUP205, OR6P1, PAPPA2, PCDHGA8, PCDHGB7, PHLPP2, PIGM, PLCH1, PRUNE2, RPTOR, RYR2, SCN1A, SEC16A, SENP7, SMARCA4, SNPH, SPATA13, SPTA1, TAF1L, TBC1D4, TEAD1, TENM3, TRPV6, TSHZ3, TTN, USH2A, ZEB2, ZFHX4, ZNF536, ZNF677, ZNF783
Column: etm-18-05-3315.nxml--Gene_symbol
Caption: A total of 68 gene mutations were considered as significant to smoking status (P<0.05; **Table I**)  A total of 68 genes that demonstrated different mutation patterns amongst non-smokers, ex-smokers and smokersEGFRTTNZFHX4USH2ASPTA1TRPV6SEC16ASCN1AZNF677TEAD1PIGMEPG5TENM3OR6P1PAPPA2ZNF783CTNNB1SPATA13HIP1SENP7PCDHGA8SNPHENPEPKCNH2NLGN3MS4A14DEPDC5SMARCA4LYSTCNTN4ZNF536CNTNAP5ASXL3DNAH9CNGA2KCNH5ZEB2PHLPP2GLI2GPR35ATP13A5MYF5PCDHGB7WBSCR17BAZ1BCOL6A5CSMD1RYR2TSHZ3KDM8NALCNMALRD1DOCK10DNAH11TAF1LPRUNE2PLCH1KIAA1549LRPTORCSMD2CDH23KIAA1324LNUP205TBC1D4FLNCCHD7DNAH17

Paper: PMC6777332
